Paper: PMC9427289
Gene lists read by software from the paper's tables and supplementary files (Rummagene). Names were converted to human gene symbols, whatever the organism studied; row order is not kept.

Column: JIR2022-8025055.nxml--Gene
Caption: and COL1A1 and top five negatively correlated genes (JPH3, REPS2, ARPP21, DUSP26, and ELFN2) (**Table 2**)  Description of ten coexpressed genes showed in Figure 5(b)GPX8COL1A2KDELR3SERPINH1TUBA1CCOL1A1JPH3REPS2ARPP21DUSP26ELFN2
Genes (11): COL1A1, ARPP21, REPS2, GPX8, TUBA1C, SERPINH1, DUSP26, JPH3, KDELR3, ELFN2, COL1A2
